Paper: PMC9136400
Gene lists read by software from the paper's tables and supplementary files (Rummagene). Names were converted to human gene symbols, whatever the organism studied; row order is not kept.

Column: Table4.xlsx-Supplement_table3-unicox_output-gene
Caption: Click here for additional data file
Genes (38): ANXA1, ARID5A, B2M, CALM2, CCL5, CD59, CFLAR, DDX5, EIF5A, GBP1, GPC3, HLA-B, HLA-C, HMGB2, HSP90B1, IFITM1, IFITM3, IRF1, ITM2B, KCTD12, KPNA2, MEX3C, NFATC2, ODF2L, ORC4, PDIA3, PKMYT1, PMEL, PSME2, S100A11, SERPINE2, SMC4, STAT1, TK1, UBC, UBD, UBE2C, ZCCHC24

Column: Table3.xlsx-Supplement_table2-tumor_NMF_mar-cluster
Caption: Click here for additional data file
Genes (5): C2, C3, C4A, C5, C6
